Paper: PMC7554308
Gene lists read by software from the paper's tables and supplementary files (Rummagene). Names were converted to human gene symbols, whatever the organism studied; row order is not kept.

Column: Table_1.docx-0-Antigen
Caption: FlowJo version 9.9.5. All antibody clones used in this study are further described in **Supplementary Table 1**  Antibodies used in the present study  Click here for additional data file
Genes (6): CCR7, CD4, CD8A, FAS, IL7R, PTPRC
